Source: Rummagene, which extracts columns of genes from supplementary tables. Genes are given as human symbols even where the study used another organism, and not in the table's order.

Genes (11): C7 C3 C6 C5 C4A C12orf57 C9 C2 SUPT20H NPM1 NDUFB9
Column: NIHMS2042822-supplement-2.xlsx-Alkynes-Wells

Paper: PMC11702861
